Paper: PMC10850498
Source: Rummagene, which extracts columns of genes from supplementary tables. Genes are given as human symbols even where the study used another organism, and not in the table's order.

Column: 42003_2023_5738_MOESM8_ESM.xlsx-Figure3-Unnamed_1; 42003_2023_5738_MOESM8_ESM.xlsx-Figure6-Unnamed_1
Genes (4): EXOSC10 EXOSC9 EXOSC2 EXOSC8
